Paper: PMC9424951
Gene lists read by software from the paper's tables and supplementary files (Rummagene). Names were converted to human gene symbols, whatever the organism studied; row order is not kept.

Column: main.nxml--Amplified_oncogenes_found_by_CMA
Caption: corresponds to a two-hit hypothesis of carcinogenesis in tuberous sclerosis. Further, 12 oncogenes [13] (**Table 1**)  Amplified oncogenes and genes that participate in epigenetic regulation found by CMAGenesCBX7DSG3EMSYFOXA1KRASMIR633NKX2-1PDGFBPRAMEROCK1SNAI1ZFAS1Altered genes that are involved in epigenetic regulationELP3GTF3C4MBD2PHF2
Genes (14): CBX7, DSG3, ELP3, EMSY, FOXA1, GTF3C4, KRAS, MBD2, NKX2-1, PDGFB, PHF2, PRAME, ROCK1, SNAI1
